Paper: PMC7249670
Gene lists read by software from the paper's tables and supplementary files (Rummagene). Names were converted to human gene symbols, whatever the organism studied; row order is not kept.

Column: 12935_2020_Article_1271.nxml--Key_TF
Caption: 1.5E−04 were found to be the key transcription factors for CCL4, CCL5, CXCL10 (Table **2**)  Key transcriptional factors (TFs) of five chemokines in SKCM (TRRUST database)IRF7IRF3RELANFKB1IRF1
Genes (5): IRF1, IRF7, IRF3, RELA, NFKB1
